Gene lists read by software from the paper's tables and supplementary files (Rummagene). Names were converted to human gene symbols, whatever the organism studied; row order is not kept.

Genes (9): ACTB, BRCA1, PIF1, POLD3, RAD51, RAD52, RIF1, SHLD1, SMARCAD1
Column: media-2.xlsx-RT-qPCR_primer-RT-qPCR_primer_sequences

Paper: PMC11419065
